Paper: PMC4849848
Gene lists read by software from the paper's tables and supplementary files (Rummagene). Names were converted to human gene symbols, whatever the organism studied; row order is not kept.

Column: supp_2.1.a000687_Supp_Table_2.xlsx-germline_missense-gene_name
Caption: Supplemental Material
Genes (160): MPL, ALPK2, FAT1, TP53, COMT, PIK3R2, WNK1, PAK5, H3-5, FGFR4, MTAP, FLT4, ATM, DOT1L, DIDO1, FOXQ1, AURKB, CBLC, ASXL1, ZFHX3, POLI, IL7R, MORC4, BRCA2, ERBB3, NOTCH2, EPPK1, CYP2D6, APOL2, BMPR1A, HLA-A, XPC, MYLK, MSH6, PIK3C2G, NAV3, DDR2, APCDD1, SLCO1B3, MEF2A, CUL4A, LRP2, PRKDC, ABCB1, ERCC5, ABCB11, PALB2, RAB40A, TET2, PIK3CG, FANCA, APC, MAP3K1, ABL2, RHBDF2, ALK, DOCK8, RPA1, IDH1, BCLAF1, KDR, CCN6, TMPRSS2, ITGAV, NOTCH1, ARL11, KDM6A, BRIP1, NCOR1, MBD1, ASXL3, NOTCH3, RNF43, MAP4K3, PML, MAP3K15, CHEK1, MC1R, AURKA, STX2, TSHR, DPYD, CDKN1B, FANCB, RET, EXO1, NTRK2, RICTOR, RMI1, MEN1, ETV1, CYP1B1, PAX5, CUX1, HLA-B, AJUBA, FANCM, SULT1A1, SOD2, SLC19A1, WRN, CCND3, EPHA5, HIF1A, MAN1B1, BUB1B, RBMX, EME1, RUNX3, SETBP1, FANCI, FOXA1, SMAD3, RIT1, RASA1, ABCC2, GATA2, NOTCH4, DIS3, IRS2, GSTP1, RAD51B, FCGR2A, HNF1A, XRCC3, PRSS1, MSH2, SH2B3, LRRK2, NRP2, MLH1, FAT3, SERPINA1, LIFR, SLC22A2, EML4, POLQ, TELO2, SERPINB13, DLC1, TSHZ3, BRWD3, CHUK, IKZF1, MGA, PARP4, WDR48, PARP3, BCORL1, FCGR3A, ERBB2, BCR, REV3L, FLT3, CASP8, MTHFR, ING1, AXL, PTCH1, MECOM

Column: supp_2.1.a000687_Supp_Table_2.xlsx-germline_truncation-gene_name
Caption: Supplemental Material
Genes (20): NOTCH4, HLA-A, POLK, CYP2D6, ALPK2, EME1, MEF2A, FZD1, RBMX, RALY, AR, MAP3K1, POLI, SETBP1, OTUD7A, HNF1A, MRE11, WNK1, PIK3C2G, PRKDC

Column: LuMCS000687.nxml--Gene
Caption: generated a mixed polymerase chain reaction (PCR) product, which resulted in low-quality trace sequences (**Table 1**)  Putative somatic variants with Sanger sequencing resultsMDGA1CORO7PTENTP53RASAL3MT-ND6SLC9A2ACPPPCF11CRTAC1RN7SL417PNPIPA5PRAMEF1BCRALG1L9P
Genes (13): MT-ND6, ACP3, PCF11, CORO7, NPIPA5, TP53, RASAL3, CRTAC1, MDGA1, PTEN, PRAMEF1, SLC9A2, BCR
